Source: Rummagene, which extracts columns of genes from supplementary tables. Genes are given as human symbols even where the study used another organism, and not in the table's order.

Genes (2278): AAAS AACS AAK1 AAR2 AARS1 AARS2 ABCD3 ABCE1 ABCF1 ABCF2 ABCF3 ABHD10 ABHD14B ABI1 ABLIM3 ABR ABRAXAS2 ACAA1 ACACA ACAD10 ACAD9 ACADS ACADVL ACAP2 ACAP3 ACAT1 ACBD3 ACLY ACO1 ACO2 ACOT7 ACOT8 ACOT9 ACSL1 ACSL3 ACSL4 ACSS2 ACTB ACTBL2 ACTG1 ACTN1 ACTN4 ACTR10 ACTR1A ACTR1B ACTR2 ACTR3 ACVR1B ACY1 ADD1 ADD3 ADGRG1 ADH5 ADK ADPGK ADPRS ADRM1 ADSL ADSS2 AFAP1 AFG2A AFG2B AFG3L2 AGAP3 AGFG1 AGK AGPS AGTRAP AHCY AHNAK AHNAK2 AHR AHSA1 AIFM1 AIMP1 AIMP2 AIP AK1 AK2 AK3 AK4 AKAP12 AKAP9 AKR1A1 AKR1B1 AKR1C1 AKR1C2 AKR1C3 AKR1D1 ALAD ALCAM ALDH16A1 ALDH18A1 ALDH1A1 ALDH1A3 ALDH1B1 ALDH1L2 ALDH2 ALDH3A2 ALDH3B1 ALDH9A1 ALDOA ALDOC ALG1 ALYREF AMPD2 AMPH AMZ2 ANAPC5 ANKFY1 ANKRD52 ANP32A ANP32B ANXA1 ANXA11 ANXA4 ANXA5 ANXA6 ANXA7 AP1B1 AP1G1 AP1M1 AP2A1 AP2A2 AP2B1 AP2M1 AP2S1 AP3B1 AP3D1 AP3M1 AP3S1 APEH APEX1 API5 APIP APMAP APOB APOL2 APP APPL1 APRT ARAF ARAP1 ARCN1 ARF4 ARF5 ARFGAP1 ARFGEF1 ARFGEF3 ARFIP1 ARHGAP1 ARHGAP17 ARHGAP18 ARHGAP21 ARHGAP22 ARHGDIA ARHGEF10 ARHGEF18 ARHGEF2 ARHGEF6 ARHGEF7 ARL1 ARL3 ARL6IP5 ARL8B ARMC1 ARMC8 ARMC9 ARMCX3 ARPC1A ARPC1B ARPC2 ARPC3 ARPC4 ARPC5 ARPC5L ASL ASMTL ASNS ASPH ASPSCR1 ATAD3A ATAD3B ATG2A ATG3 ATG4B ATG5 ATG7 ATG9A ATIC ATL3 ATP13A1 ATP1A1 ATP1B1 ATP1B3 ATP2A2 ATP2B1 ATP2C1 ATP5F1A ATP5F1B ATP5F1C ATP5F1D ATP5ME ATP5MF ATP5MG ATP5MK ATP5PB ATP5PD ATP5PO ATP6AP1 ATP6V1A ATP6V1B1 ATP6V1B2 ATP6V1C1 ATP6V1D ATP6V1E1 ATP6V1F ATP6V1G1 ATP6V1H ATR ATXN10 ATXN2L AUH AUP1 B3GAT3 B4GAT1 BABAM1 BABAM2 BAG2 BAG3 BAG6 BAIAP2 BASP1 BAX BCAP31 BCAT1 BCKDK BCS1L BDH2 BIN1 BLMH BLVRA BLVRB BPGM BRCC3 BRINP1 BSG BTF3 BUB3 BZW1 BZW2 C11orf98 C17orf75 C1QBP CAB39 CACYBP CAD CADPS2 CALD1 CALML5 CALR CALU CAMK1 CAMK2D CAMK2G CAND1 CANX CAP1 CAP2 CAPG CAPN1 CAPN2 CAPN5 CAPNS1 CAPRIN1 CAPZA1 CAPZA2 CAPZB CARHSP1 CARM1 CARS1 CARS2 CASD1 CASP3 CASP6 CAST CAT CAV1 CAVIN1 CAVIN3 CBR1 CBR3 CCAR2 CCDC124 CCDC170 CCDC22 CCDC47 CCDC51 CCDC6 CCDC85C CCDC88A CCDC93 CCNDBP1 CCR1 CCT2 CCT3 CCT4 CCT5 CCT6A CCT7 CCT8 CD151 CD200R1 CD276 CD2AP CD44 CD47 CD59 CD63 CD68 CD70 CD74 CD82 CD9 CDC37 CDC42 CDC42BPB CDC50A CDIPT CDK1 CDK4 CDK5 CDK5RAP1 CDK5RAP3 CDV3 CEND1 CEP170 CEP350 CERS2 CFL1 CFL2 CHCHD3 CHI3L1 CHMP4B CHMP6 CHP1 CHPF2 CHUK CIAO1 CIAO2B CIAPIN1 CISD1 CISD2 CIT CKAP4 CKAP5 CLASP2 CLCC1 CLIC1 CLIC4 CLINT1 CLIP1 CLIP2 CLN3 CLNS1A CLPB CLPTM1 CLPTM1L CLPX CLTA CLTC CLTCL1 CLU CLUH CMAS CMBL CMPK1 CNBP CNDP2 CNOT12 CNP CNPY2 CNTNAP1 COASY COG1 COG4 COG5 COG6 COL1A2 COL6A1 COL6A3 COLGALT1 COMMD10 COMMD3 COMMD4 COMMD5 COMMD8 COMMD9 COMT COPA COPB1 COPB2 COPE COPG1 COPG2 COPRS COPS2 COPS3 COPS4 COPS5 COPS6 COPS7A COPS7B COPS8 COPZ1 COPZ2 COQ8B CORO1B CORO1C CORO2B COTL1 COX15 COX4I1 CPNE1 CPNE3 CPOX CPPED1 CPSF6 CPSF7 CPT1A CRAT CRK CRTAP CRYAA CRYZ CS CSDE1 CSE1L CSGALNACT2 CSK CSNK2A2 CSNK2B CSPG4 CSRP1 CSTB CTBP1 CTNNA1 CTNNA2 CTNNB1 CTNND1 CTPS1 CTSA CTSB CTSC CTSD CTSL CTTN CUL1 CUL2 CUL4A CUL4B CUTA CUX1 CYB561D2 CYB5B CYB5R3 CYC1 CYFIP1 CYFIP2 CYLD CYRIB CZIB DAD1 DAPK3 DARS1 DBN1 DBNL DCAF10 DCAF6 DCAF7 DCAF8 DCBLD2 DCPH1 DCTN1 DCTN2 DCTN3 DCTN4 DCUN1D3 DCXR DDB1 DDB2 DDOST DDRGK1 DDX1 DDX17 DDX47 DDX5 DDX6 DECR1 DECR2 DERL1 DFFA DHCR24 DHCR7 DHRS7 DHX15 DHX29 DHX30 DHX38 DHX9 DIABLO DIAPH1 DIAPH2 DIRAS3 DIS3 DIS3L2 DLD DLG1 DLG5 DLST DLX4 DMXL1 DMXL2 DNAJA1 DNAJA2 DNAJB1 DNAJB11 DNAJB12 DNAJB2 DNAJB4 DNAJC10 DNAJC13 DNAJC3 DNAJC7 DNER DNM1 DNM1L DNM2 DNMT1 DNPEP DOCK10 DOCK4 DOCK7 DPCD DPM1 DPP3 DPP4 DPP7 DPP9 DPYSL2 DPYSL3 DRG1 DRG2 DSC1 DSP DSTN DTD1 DTYMK DUSP3 DUT DYM DYNC1H1 DYNC1I2 DYNC1LI1 DYNC1LI2 EBP ECE1 ECH1 ECHDC1 ECHS1 ECI1 ECPAS EDC4 EDF1 EDIL3 EEA1 EEF1B2 EEF1D EEF1E1 EEF1G EEF2 EFHD2 EFTUD2 EGFR EHBP1L1 EHD1 EHD2 EHD3 EHD4 EIF2A EIF2AK2 EIF2AK3 EIF2B1 EIF2B2 EIF2B3 EIF2B4 EIF2B5 EIF2S1 EIF2S2 EIF3A EIF3B EIF3D EIF3E EIF3F EIF3G EIF3H EIF3I EIF3J EIF3K EIF3L EIF3M EIF4A1 EIF4A2 EIF4A3 EIF4B EIF4E EIF4E2 EIF4G1 EIF4G2 EIF4G3 EIF4H EIF5 EIF5B EIF6 EIPR1 ELOB ELOC ELOVL5 ELP1 ELP2 ELP3 EMC1 EMC2 EMC3 EMC4 EMC7 EMD EML1 EML3 EML4 ENAH ENO1 ENO2 ENPP1 EPB41L1 EPB41L2 EPDR1 EPG5 EPHA2 EPHX1 EPRS1 EPS15 EPS15L1 EPS8 ERAP1 ERAP2 ERC1 ERGIC1 ERGIC2 ERGIC3 ERH ERLEC1 ERLIN1 ERLIN2 ERMP1 ERO1A ERP29 ERP44 ESD ESYT1 ESYT2 ETF1 ETFA ETFB ETHE1 EWSR1 EXOC1 EXOC2 EXOC3 EXOC4 EXOC5 EXOC6B EXOC7 EXOC8 EXOSC6 EZR F8A1 FABP5 FAF2 FAH FAHD1 FAM114A1 FAM120A FAM3C FAM50A FAM91A1 FAR1 FARSA FARSB FAS FASN FAT1 FBN1 FBXO21 FBXO30 FBXW7 FDFT1 FDPS FDXR FEN1 FH FHIP2A FHL2 FHOD1 FKBP10 FKBP1A FKBP2 FKBP3 FKBP4 FKBP8 FLII FLNA FLNB FLNC FLOT1 FLOT2 FN1 FN3KRP FNTA FOXK1 FOXK2 FSCN1 FTH1 FTL FUBP1 FUT8 FXR1 FYCO1 G3BP1 G3BP2 G6PC3 G6PD GABARAPL2 GALE GALK1 GALNT2 GANAB GAPDH GAPVD1 GART GBA1 GBE1 GBF1 GCC1 GCLM GCN1 GDI1 GDI2 GEMIN5 GET3 GFPT1 GFPT2 GFUS GGCX GGH GGT7 GHDC GIGYF2 GIPC1 GIT1 GIT2 GLB1 GLG1 GLIPR1 GLO1 GLOD4 GLP1R GLRX3 GLS GLT8D1 GLTP GMDS GMPPA GMPPB GMPR2 GMPS GNA12 GNA13 GNAI2 GNAI3 GNAS GNB1 GNB2 GNL1 GNPDA1 GNS GOLGA2 GOLGA3 GOLGA5 GOLIM4 GOLM1 GOLM2 GOLT1B GOPC GORASP2 GOSR1 GOT1 GOT2 GPAA1 GPD1L GPD2 GPHN GPI GPN1 GPS1 GPX1 GPX8 GRHPR GRIPAP1 GRN GRPEL1 GRSF1 GSDMD GSDME GSK3A GSK3B GSN GSPT2 GSR GSS GSTK1 GSTO1 GSTP1 GTF2F1 GTF2I GYG1 GYS1 H4C1 H6PD HABP4 HACD3 HACL2 HADH HADHA HADHB HAGH HARS1 HARS2 HAT1 HBS1L HCFC1 HDAC6 HDGF HDLBP HDX HEATR5B HEATR6 HEBP1 HEBP2 HECTD1 HECTD3 HERC4 HEXA HEXB HGH1 HGS HIBADH HIF1AN HIGD1A HINT1 HIP1 HK1 HK2 HLA-A HLA-DRB1 HLTF HM13 HMBS HMGB2 HMGCL HMGCR HMGCS1 HMOX2 HNRNPA2B1 HNRNPA3 HNRNPAB HNRNPC HNRNPD HNRNPF HNRNPH1 HNRNPH2 HNRNPH3 HNRNPK HNRNPM HNRNPR HNRNPU HNRNPUL1 HOMER3 HOOK3 HPCAL1 HPRT1 HPS6 HRNR HSD17B10 HSD17B12 HSD17B4 HSDL1 HSDL2 HSP90AA1 HSP90AB1 HSP90B1 HSPA1L HSPA2 HSPA4 HSPA4L HSPA5 HSPA6 HSPA8 HSPA9 HSPB1 HSPBP1 HSPD1 HSPE1 HSPH1 HTT HUWE1 HYCC1 HYKK HYOU1 IAH1 IARS1 IARS2 ICE2 IDH1 IDH2 IDH3A IDH3G IDI1 IFI16 IFI35 IFIT5 IGBP1 IGF2BP2 IGF2BP3 IGF2R IKBIP IKBKB IKBKG ILF2 ILF3 ILK IMMT IMPA1 IMPDH2 INF2 IPO11 IPO4 IPO5 IPO7 IPO8 IPO9 IQGAP1 IQGAP2 IQGAP3 IRF3 ISG15 IST1 ITGA2 ITGA3 ITGA5 ITGA7 ITGAV ITGB1 ITGB3 ITPR1 ITPR3 IVD IVNS1ABP IZUMO1 JAK1 JAKMIP1 KANK2 KARS1 KATNAL2 KCNV1 KCTD17 KCTD2 KCTD5 KDELR1 KDELR2 KDSR KHSRP KIAA1671 KIAA2013 KIF11 KIF13B KIF15 KIF5B KIFBP KLC1 KLC2 KLC4 KNTC1 KPNA1 KPNA2 KPNA3 KPNA4 KPNB1 KRT1 KRT10 KRT14 KRT16 KRT17 KRT2 KRT5 KRT75 KRT77 KRT78 KRT8 KRT9 KTN1 KYNU L3HYPDH LACTB LACTB2 LAMA2 LAMB1 LAMP1 LAMP2 LAMTOR4 LANCL1 LAP3 LARP4 LARS1 LASP1 LDHA LDHB LDLR LETM1 LGALS1 LGALS3 LGALS3BP LIMA1 LIMD1 LIMK1 LIMS1 LIN7C LKAAEAR1 LLGL1 LMAN1 LMAN2 LMF2 LMNA LMO7 LNPEP LONP1 LOXL1 LOXL3 LPCAT1 LPCAT3 LPIN1 LPP LRBA LRCH1 LRCH3 LRP1 LRPAP1 LRPPRC LRRC40 LRRC47 LRRC59 LRRFIP1 LRRFIP2 LSM12 LSS LTA4H LTBP1 LTBP3 LTN1 LUC7L2 LUZP1 LYPLA1 LYPLAL1 M6PR MACROD1 MAD2L1 MAGEA1 MAGED1 MAGED2 MAGT1 MAN1A1 MAN1B1 MANF MAP1A MAP1B MAP1S MAP2K1 MAP2K2 MAP2K3 MAP3K20 MAP3K7 MAP4 MAP7D1 MAPK1 MAPK14 MAPK3 MAPK6 MAPKAPK5 MAPRE1 MARCHF5 MARCKS MARK2 MAST1 MAT2A MAT2B MAVS MBNL1 MBOAT7 MCAM MCC MCCC1 MCCC2 MCM2 MCM3 MCM4 MCM5 MCM6 MCM7 MCMBP MCTS1 MCU MDH1 MDH2 MDN1 ME2 MEAK7 MEMO1 METAP1 MFF MFGE8 MGLL MGST1 MGST3 MICAL1 MICAL2 MIF MKLN1 MKRN3 MLEC MLH1 MLPH MLST8 MMP14 MMP2 MMS19 MMUT MOB1A MOB2 MOCOS MOGS MON2 MOSPD2 MPDU1 MPRIP MRC2 MROH1 MRPL15 MRPL19 MRPL37 MRPL44 MSH2 MSH6 MSMO1 MSN MSRA MT-CO2 MTCH2 MTDH MTERF3 MTHFD1 MTHFD1L MTHFD2 MTMR10 MTOR MTPN MTX1 MVD MVK MVP MYADM MYDGF MYG1 MYH14 MYH9 MYL6 MYLK MYO18A MYO1B MYO1C MYO1E MYO5A MYO9B MYOF NAA10 NAA15 NAA50 NACA NADK2 NAE1 NAGK NAMPT NANS NAP1L1 NAP1L4 NAPA NARS1 NASP NAXE NBEAL2 NCAPD2 NCAPG NCAPH NCBP1 NCDN NCEH1 NCKAP1 NCLN NCOA7 NCSTN NDFIP1 NDRG1 NDRG3 NDUFA12 NDUFA9 NDUFB10 NDUFS1 NDUFS2 NDUFS3 NEK9 NELFB NEXN NFKB1 NFKB2 NFS1 NHERF1 NIBAN1 NIBAN2 NIF3L1 NIPSNAP1 NIPSNAP3A NIT1 NIT2 NMD3 NME1 NMT1 NNMT NOMO1 NONO NOP53 NOTCH2 NPC1 NPEPPS NPLOC4 NPM1 NPM3 NPR2 NPTN NQO1 NRBF2 NRBP1 NRDC NRP1 NSDHL NSF NSFL1C NSUN2 NT5C2 NT5DC1 NT5DC2 NT5E NTPCR NUCB2 NUCLEOLIN NUDC NUDCD1 NUDT21 NUDT5 NUMB NUP155 NUP205 NUP93 OAT OCIAD1 OCIAD2 OGA OGFR OGT OLA1 OPA1 OPTN OR4K14 OS9 OSBP OSBPL6 OSBPL9 OSTC OSTF1 OTUB1 OTUD4 OTUD6B OXCT1 OXR1 OXSR1 P3H1 P3H3 P3H4 P4HA1 P4HA2 P4HB PA2G4 PAAF1 PABPC1 PABPC4 PABPN1 PACS1 PACSIN2 PAFAH1B1 PAFAH1B2 PAFAH1B3 PAICS PAIP1 PAK2 PALM2AKAP2 PALMD PALS1 PAMR1 PANK4 PAPSS1 PARK7 PARP1 PARP4 PARVA PATL1 PBXIP1 PC PCBP1 PCBP2 PCCA PCCB PCK2 PCMT1 PCNA PCYOX1 PCYT2 PDAP1 PDCD10 PDCD6 PDCD6IP PDCL3 PDE12 PDGFRB PDHA1 PDHB PDIA3 PDIA4 PDIA5 PDIA6 PDLIM1 PDLIM2 PDLIM5 PDLIM7 PDP1 PDXDC1 PDXK PEBP1 PEF1 PELO PEPD PEX14 PFAS PFDN2 PFDN5 PFKFB1 PFKFB2 PFKFB3 PFKL PFKM PFKP PFN1 PFN2 PGAM1 PGAM5 PGD PGK1 PGLS PGM1 PGM2 PGP PGRMC2 PHB1 PHB2 PHGDH PI4K2A PI4KA PICALM PIGK PIGS PIGT PIK3C3 PIK3R4 PITPNA PITPNB PITRM1 PKLR PKM PLAA PLBD2 PLCB3 PLCG1 PLD3 PLEC PLIN3 PLOD1 PLOD2 PLOD3 PLP2 PLS3 PMPCA PMPCB PNKP PNP PNPLA2 PNPLA6 PNPO PODXL POFUT1 POFUT2 POGLUT3 POLD2 POLDIP2 POLR2B POLR2C POR POU2F2 PPA1 PPA2 PPAT PPFIA1 PPFIBP1 PPIA PPIB PPID PPM1A PPM1B PPM1G PPME1 PPP1CA PPP1CB PPP1CC PPP1R12A PPP1R18 PPP1R21 PPP1R7 PPP1R9B PPP2R1A PPP2R2A PPP2R3A PPP2R5E PPP4C PPP4R1 PPP5C PPP6C PPP6R1 PPT1 PRCP PRDX1 PRDX2 PRDX3 PRDX4 PRDX5 PRDX6 PREB PREP PRKAA1 PRKACA PRKACB PRKACG PRKAG1 PRKAR1A PRKAR2A PRKCA PRKCD PRKCSH PRKDC PRKRA PRMT1 PRMT5 PRNP PROCR PRPF19 PRPF31 PRPF8 PRPS1 PRPS2 PRPSAP1 PRPSAP2 PRRC1 PRSS3 PRUNE2 PSAP PSAT1 PSD3 PSMA1 PSMA2 PSMA3 PSMA4 PSMA5 PSMA6 PSMA7 PSMB1 PSMB10 PSMB2 PSMB3 PSMB4 PSMB5 PSMB6 PSMB7 PSMB8 PSMB9 PSMC1 PSMC2 PSMC3 PSMC4 PSMC5 PSMC6 PSMD1 PSMD10 PSMD11 PSMD12 PSMD13 PSMD14 PSMD2 PSMD3 PSMD4 PSMD5 PSMD6 PSMD7 PSMD8 PSMD9 PSME1 PSME2 PSME3 PSME4 PSMG1 PSPH PSTK PTBP1 PTDSS1 PTGES PTGES2 PTGES3 PTGR1 PTK2 PTMA PTPA PTPMT1 PTPN1 PTPN11 PTPN23 PTRH2 PUF60 PURA PURB PXN PYCR1 PYCR2 PYCR3 PYGB PYGL PYM1 QDPR QPCTL QSOX2 QTRT1 QTRT2 RAB10 RAB11FIP1 RAB11FIP5 RAB13 RAB14 RAB18 RAB1A RAB1B RAB21 RAB27A RAB27B RAB32 RAB34 RAB35 RAB3B RAB3GAP1 RAB3GAP2 RAB5A RAB5B RAB5C RAB7A RAB8A RABEP1 RABEP2 RABGAP1 RABGAP1L RABL3 RAC2 RACK1 RAD17 RAI14 RALA RALB RALGDS RAN RANBP1 RANBP10 RANBP3 RANBP6 RANBP9 RANGAP1 RAP1GDS1 RAPH1 RARS1 RB1CC1 RBL1 RBM10 RBM4 RBX1 RCC1 RCC2 RCN1 RCN2 RDH11 RDX RECQL REEP5 RELA RELCH RER1 RETSAT REV3L REXO2 RFC2 RFC3 RFC4 RFC5 RFX3 RHBDD2 RHEB RHOA RHOC RHOG RIC8A RIMKLB RIMOC1 RIN1 RNH1 RNPEP RNPS1 RO60 ROCK1 ROCK2 ROGDI RPA1 RPA3 RPL10 RPL10A RPL11 RPL12 RPL13 RPL13A RPL14 RPL15 RPL17 RPL18 RPL18A RPL19 RPL21 RPL22 RPL22L1 RPL23 RPL23A RPL24 RPL27 RPL27A RPL28 RPL29 RPL3 RPL30 RPL31 RPL32 RPL34 RPL35 RPL35A RPL36 RPL37A RPL4 RPL5 RPL6 RPL7 RPL7A RPL8 RPL9 RPLP1 RPLP2 RPN1 RPN2 RPP30 RPS10 RPS11 RPS12 RPS13 RPS14 RPS15 RPS15A RPS16 RPS17 RPS18 RPS19 RPS2 RPS20 RPS21 RPS23 RPS24 RPS25 RPS28 RPS3 RPS3A RPS4X RPS4Y2 RPS5 RPS6 RPS6KA3 RPS7 RPS8 RPS9 RPSA RRAS RRAS2 RRBP1 RRM1 RRM2 RSU1 RTCA RTCB RTN1 RTN3 RTN4 RTRAF RUFY1 RUFY2 RUFY3 RUVBL1 RUVBL2 S100A10 S100A11 S100A4 S100A6 S100A8 SACK1A SACM1L SAE1 SAMHD1 SAR1A SAR1B SARM1 SARNP SARS2 SART3 SATB2 SBDS SBNO2 SCAMP1 SCAMP2 SCAMP3 SCARB2 SCCPDH SCD SCD5 SCFD1 SCP2 SCRIB SCRN2 SCYL1 SDCBP SDF2 SDHA SDHB SDSL SEC11A SEC13 SEC14L6 SEC16A SEC22B SEC23A SEC23B SEC23IP SEC24B SEC24C SEC24D SEC31A SEC61B SEC61G SEC62 SEC63 SEL1L SEPTIN10 SEPTIN11 SEPTIN7 SEPTIN8 SEPTIN9 SERBP1 SERINC1 SERPINB1 SERPINB6 SERPINB8 SERPINE1 SERPINH1 SETX SF1 SF3B3 SF3B5 SFN SFPQ SFXN1 SFXN3 SFXN4 SGPL1 SGPP1 SGTA SH3BGRL SH3BGRL3 SH3GL1 SH3GLB2 SH3KBP1 SH3RF1 SHKBP1 SHMT1 SHMT2 SHOC2 SHPK SHTN1 SIGLEC15 SIGMAR1 SIRT4 SKA1 SKIC8 SLAIN2 SLC12A4 SLC12A7 SLC16A1 SLC16A2 SLC16A3 SLC1A3 SLC1A5 SLC20A1 SLC25A1 SLC25A10 SLC25A11 SLC25A12 SLC25A13 SLC25A22 SLC25A24 SLC25A3 SLC25A5 SLC25A6 SLC30A7 SLC35B2 SLC35E1 SLC35F6 SLC38A2 SLC39A14 SLC39A7 SLC3A2 SLC4A7 SLC5A3 SLC67A1 SLC7A1 SLFN5 SLIRP SLK SMAD2 SMC1A SMC2 SMC4 SMS SMYD5 SNAP29 SND1 SNRNP200 SNRPA SNRPD1 SNRPD2 SNRPD3 SNTB2 SNX1 SNX12 SNX2 SNX3 SNX5 SNX6 SNX9 SOD1 SOD2 SORD SPAG9 SPART SPATA31D1 SPATS2L SPCS2 SPECC1L SPIN1 SPINDOC SPR SPTAN1 SPTBN1 SPTBN4 SPTLC1 SPTLC2 SQLE SQOR SQSTM1 SRCAP SRI SRM SRP14 SRP19 SRP54 SRP68 SRP72 SRPRA SRPRB SRR SSB SSBP1 SSR1 SSR4 SSRP1 STAT1 STAT3 STAU1 STAU2 STEAP3 STIM1 STIP1 STK24 STK38 STK38L STMN1 STMN4 STOM STOML2 STON2 STRAP STRN STRN3 STT3A STT3B STX12 STX4 STX5 STX7 STXBP1 STXBP3 SUB1 SUCLA2 SUCLG1 SUCLG2 SUGT1 SUPT16H SURF4 SV2A SVIL SWAP70 SYNCRIP SYNGR2 SYPL1 TAB1 TAB2 TAB3 TACC3 TACO1 TAF4 TAGLN2 TALDO1 TAMM41 TAP1 TARDBP TARS1 TARS2 TBC1D10B TBC1D13 TBC1D15 TBC1D17 TBC1D23 TBC1D4 TBC1D5 TBCA TBCB TBCD TBK1 TBL2 TCAF1 TCF25 TCP1 TECR TELO2 TENT5A TEX264 TFG TFRC TGM2 TGOLN2 THOP1 THUMPD1 THUMPD3 TIGAR TIMCC TIMM17B TIMM29 TIMM44 TIMM50 TIMMDC1 TIMP1 TIPRL TJP1 TJP2 TKFC TKT TLDC2 TLN1 TLN2 TM9SF2 TM9SF3 TM9SF4 TMCO1 TMED1 TMED10 TMED2 TMED3 TMED7 TMED9 TMEM106B TMEM109 TMEM120A TMEM165 TMEM205 TMEM214 TMEM245 TMEM33 TMEM41B TMEM43 TMOD1 TMOD3 TMT1A TMT1B TMX1 TMX2 TMX3 TMX4 TNC TNFAIP2 TNPO1 TNPO3 TNS2 TOLLIP TOM1 TOMM34 TOMM70 TOP1 TOPBP1 TPD52L2 TPI1 TPM1 TPM2 TPM3 TPM4 TPP1 TPP2 TPT1 TRAF1 TRAF2 TRAM1 TRAP1 TRAPPC10 TRAPPC11 TRAPPC12 TRAPPC8 TRIM21 TRIM25 TRIM28 TRIM32 TRIM41 TRIM47 TRIO TRIP10 TRIP13 TRIP6 TRMT1 TRMT61A TRPC4AP TSFM TSG101 TSLIG3A TSLIG3B TSN TSPO TSR1 TTC1 TTC7B TTI1 TTN TUBA1B TUBA1C TUBA4A TUBB TUBB2A TUBB2B TUBB3 TUBB4B TUBB6 TUBB8 TUFM TWF1 TWF2 TXLNA TXN TXNDC17 TXNDC5 TXNDC9 TXNL1 TXNRD1 TYMS U2AF1 U2AF2 UAP1 UAP1L1 UBA1 UBA2 UBA3 UBA6 UBA7 UBAP2L UBE2G1 UBE2K UBE2L3 UBE2M UBE2O UBE2V2 UBE3C UBLCP1 UBQLN2 UBXN1 UBXN4 UCHL1 UCHL3 UFD1 UFL1 UGDH UGGT1 UGP2 UMPS UNC13C UNC45A UPF1 UQCC5 UQCRC1 UQCRC2 URGCP UROD USO1 USP10 USP14 USP15 USP24 USP47 USP5 USP7 USP9X UTS2 VAC14 VAMP7 VAPA VAPB VARS1 VASP VAT1 VAT1L VCL VCP VDAC1 VDAC2 VDAC3 VGLL1 VIM VKORC1 VKORC1L1 VMA21 VPS11 VPS13C VPS16 VPS18 VPS26A VPS26C VPS29 VPS33A VPS35 VPS35L VPS41 VPS45 VPS4A VPS4B VPS50 VPS51 VPS52 VPS53 VTA1 VTI1B VWA8 WARS1 WASF2 WASHC4 WASHC5 WBP2 WDFY1 WDR1 WDR11 WDR13 WDR17 WDR26 WDR37 WDR45 WDR54 WDR7 WDR77 WFS1 WLS XIAP XPNPEP1 XPO1 XPO5 XPO7 XPOT XRCC5 XRCC6 YARS1 YBX1 YBX3 YIF1A YIF1B YIPF3 YIPF5 YKT6 YME1L1 YPEL5 YWHAB YWHAE YWHAG YWHAH YWHAQ YWHAZ ZBED8L ZC3HAV1 ZFPL1 ZFYVE9 ZMPSTE24 ZMYM6 ZNF207 ZNRD2 ZRANB2 ZW10 ZYX
Column: mmc2.xlsx-proteinGroups-Gene_names

Genes (1571): AAAS AAK1 AAR2 AARS1 ABCD3 ABCE1 ABHD14B ABI1 ABRAXAS2 ACAA1 ACACA ACAD9 ACADVL ACAP2 ACAT1 ACLY ACO1 ACO2 ACOT7 ACOT8 ACOT9 ACSL1 ACSL3 ACSL4 ACSS2 ACTC1 ACTN1 ACTN4 ACTR10 ACTR1A ACTR1B ACTR2 ACTR3 ACY1 ADD1 ADD3 ADGRG1 ADH5 ADK ADRM1 ADSL AFG2A AFG2B AFG3L2 AGGF1 AGK AGTRAP AHCY AHCYL2 AHNAK AHNAK2 AHSA1 AIFM1 AIMP1 AIMP2 AIP AK1 AK2 AK3 AK4 AKAP9 AKR1A1 AKR1B1 AKR1C1 AKR1C3 AKR7A2 ALDH18A1 ALDH1A3 ALDH1L2 ALDH3A2 ALDH9A1 ALDOA ALDOC ALG1 AMPD2 AMPH AMZ2 ANKFY1 ANXA1 ANXA11 ANXA2 ANXA4 ANXA5 ANXA6 ANXA7 AP1B1 AP1G1 AP1M1 AP2A1 AP2A2 AP2B1 AP2M1 AP2S1 AP3B1 AP3D1 AP3M1 AP3S1 APEH APEX1 APMAP APOB APP APRT ARAF ARCN1 ARF1 ARF4 ARFGAP1 ARFGEF1 ARHGAP1 ARHGAP21 ARHGAP22 ARHGDIA ARHGEF10 ARHGEF18 ARHGEF2 ARHGEF6 ARHGEF7 ARL1 ARL6IP5 ARL8B ARMC8 ARMCX3 ARPC1B ARPC2 ARPC3 ARPC4 ARPC5 ARPC5L ASNS ASPH ATAD3A ATAD3B ATG2A ATG9A ATIC ATL3 ATP13A1 ATP1A1 ATP1B1 ATP1B3 ATP2A2 ATP2B1 ATP2C1 ATP5F1A ATP5F1B ATP5F1C ATP5F1D ATP5MF ATP5MG ATP5PB ATP5PD ATP5PO ATP6V1A ATP6V1B2 ATP6V1C1 ATP6V1D ATP6V1E1 ATP6V1G1 ATP6V1H ATXN2L B3GAT3 BABAM1 BABAM2 BAG2 BAG3 BAG6 BASP1 BCAP31 BCS1L BDH2 BIN1 BLMH BLVRA BLVRB BRCC3 BSG BTF3 BUB3 BZW1 C17orf75 C1QBP CAD CADPS2 CALD1 CALR CALU CAMK1 CAMK2D CAMK2G CAND1 CANX CAP1 CAPG CAPN1 CAPN2 CAPNS1 CAPZA1 CAPZA2 CAPZB CARHSP1 CARM1 CARS1 CARS2 CAST CAT CAV1 CAVIN1 CAVIN3 CBR1 CBR3 CCAR2 CCDC22 CCDC51 CCDC6 CCDC88A CCDC93 CCR1 CCT2 CCT3 CCT4 CCT5 CCT6A CCT7 CCT8 CD151 CD276 CD2AP CD44 CD47 CD59 CD74 CD82 CDC37 CDC42 CDC42BPB CDIPT CDK5 CDK5RAP3 CERS2 CFL1 CFL2 CHI3L1 CHP1 CHPF2 CHUK CIAO1 CIAO2B CKAP4 CKAP5 CLASP2 CLCC1 CLIC1 CLIC4 CLIP1 CLIP2 CLNS1A CLPTM1 CLPX CLTA CLTC CLTCL1 CLUH CMAS CMBL CMPK1 CNDP2 CNOT12 CNP COG5 COG6 COL1A2 COL6A1 COL6A3 COLGALT1 COMMD10 COMMD4 COMMD5 COMMD9 COMT COPA COPB1 COPB2 COPE COPG1 COPG2 COPRS COPS2 COPS3 COPS4 COPS5 COPS6 COPS7A COPS7B COPS8 COPZ1 COPZ2 COQ8B CORO1B CORO1C CORO2B CPNE1 CPNE3 CPPED1 CPSF6 CPT1A CRTAP CRYBG1 CRYZ CS CSDE1 CSE1L CSNK2A1 CSPG4 CSRP1 CSTB CTNNA1 CTNNB1 CTNND1 CTPS1 CTSB CTSD CTTN CUL1 CUL4A CUL4B CUX1 CYB5R3 CYC1 CYFIP1 DAD1 DARS1 DCAF8 DCBLD2 DCTN1 DCTN2 DCTN3 DCTN4 DCXR DDB1 DDB2 DDOST DDRGK1 DDX1 DDX17 DDX19A DDX39A DDX3X DDX5 DDX6 DECR1 DECR2 DENND10 DHCR24 DHCR7 DHRS7 DHX38 DHX9 DIABLO DIAPH1 DIAPH2 DLD DLG1 DLST DMXL1 DMXL2 DNAAF10 DNAJA1 DNAJA2 DNAJB1 DNAJB11 DNAJB12 DNAJB2 DNAJC10 DNAJC13 DNAJC7 DNM1 DNM1L DNM2 DNPEP DOCK10 DOCK7 DPM1 DPP3 DPP4 DPP7 DPYSL2 DPYSL3 DSP DSTN DTYMK DUSP3 DUT DYNC1H1 DYNC1I2 DYNC1LI1 ECE1 ECH1 ECHS1 ECPAS EDC4 EDIL3 EEA1 EEF1A1 EEF1B2 EEF1D EEF1G EEF2 EFHD2 EFTUD2 EHBP1L1 EHD1 EHD2 EIF2A EIF2AK3 EIF2B1 EIF2B2 EIF2B3 EIF2B4 EIF2B5 EIF2S1 EIF2S2 EIF2S3 EIF3A EIF3B EIF3C EIF3D EIF3E EIF3F EIF3G EIF3H EIF3I EIF3J EIF3L EIF3M EIF4A1 EIF4A2 EIF4A3 EIF4B EIF4E EIF4G1 EIF4H EIF5 EIF5A EIF6 EIPR1 ELOB ELOC ELP1 ELP2 ELP3 EMC1 EMC2 EMC3 EMC7 EMD EML1 EML3 EML4 ENAH ENO1 ENO2 ENPP1 EPB41 EPB41L1 EPB41L2 EPG5 EPHA2 EPHX1 EPRS1 EPS15 EPS15L1 ERC1 ERGIC1 ERGIC3 ERLEC1 ERLIN1 ERLIN2 ERO1A ERP29 ERP44 ESD ESYT1 ESYT2 ETF1 ETFA ETFB EXOC1 EXOC2 EXOC3 EXOC4 EXOC5 EXOC6B EXOC7 EXOC8 FAF2 FAHD2A FAM114A1 FAM3C FAM50A FAM91A1 FAR1 FARSB FASN FBN1 FBXO21 FDFT1 FDPS FH FHIP2A FHL2 FHOD1 FKBP10 FKBP4 FKBP8 FLII FLNA FLNB FLNC FMNL3 FN1 FTH1 FUBP1 FUBP3 FUS FUT8 FXR1 FYCO1 G3BP2 G6PD GABARAPL2 GALK1 GANAB GAPDH GAPVD1 GART GBA1 GBE1 GBF1 GCN1 GDI1 GDI2 GEMIN5 GET3 GFPT1 GFPT2 GFUS GGH GGT7 GIT1 GIT2 GLB1 GLG1 GLO1 GLOD4 GLRX3 GLS GLUD1 GMPPA GMPPB GMPS GNA12 GNAI2 GNB1 GNB2 GNPDA1 GOLGA2 GOLGA3 GOLGA5 GOLM1 GOLT1B GOPC GORASP2 GOT1 GOT2 GPAA1 GPAT3 GPD1L GPD2 GPHN GPI GPN1 GPS1 GPX1 GPX8 GRHPR GRN GRPEL1 GSDME GSN GSPT2 GSR GSS GSTO1 GSTP1 GTF2I GYG1 GYS1 H2AC11 H4C1 HACD3 HACL2 HADHA HADHB HARS1 HDAC6 HDLBP HDX HECTD1 HECTD3 HERC4 HGS HIF1AN HINT1 HIP1 HK1 HK2 HLA-A HLA-C HLA-DRA HLA-DRB1 HM13 HMGB1 HMGCL HMGCR HMGCS1 HNRNPA1 HNRNPA2B1 HNRNPC HNRNPD HNRNPF HNRNPH1 HNRNPH2 HNRNPK HNRNPM HNRNPU HNRNPUL1 HOMER3 HOOK3 HPCAL1 HPRT1 HPS6 HSD17B10 HSD17B12 HSD17B4 HSDL1 HSP90AA1 HSP90AB1 HSP90B1 HSPA1A HSPA2 HSPA4 HSPA4L HSPA5 HSPA8 HSPA9 HSPB1 HSPBP1 HSPD1 HSPE1 HSPH1 HUWE1 HYOU1 IARS1 IDH1 IDH2 IDH3A IDH3G IDI1 IFI16 IGF2BP3 IGF2R IKBIP IKBKB IKBKG ILF2 ILF3 ILK IMMT IMPA1 IMPDH2 INF2 IPO4 IPO5 IPO7 IPO8 IPO9 IQGAP1 IST1 ITGA2 ITGA3 ITGA5 ITGA7 ITGAV ITGB1 IVNS1ABP JAK1 KANK2 KARS1 KCTD2 KCTD5 KDELR2 KHDRBS1 KHSRP KIF11 KIF13B KIF5B KLC1 KLC2 KPNA1 KPNA2 KPNA4 KPNA6 KPNB1 KTN1 KYNU LAMB1 LAMP1 LAMP2 LANCL1 LAP3 LARS1 LASP1 LDHA LDHB LDLR LETM1 LGALS1 LGALS3 LGALS3BP LIMA1 LIMD1 LIN7C LLGL1 LMAN1 LMNA LMO7 LNPEP LNPK LONP1 LPCAT1 LPIN1 LRBA LRCH1 LRCH3 LRP1 LRPAP1 LRPPRC LRRC40 LRRC59 LRRFIP1 LRRFIP2 LSS LTBP1 LTN1 LUC7L2 MAGEA1 MAGED1 MAGED2 MAGT1 MAN1B1 MAP1A MAP1B MAP2K2 MAP2K3 MAP3K20 MAP3K7 MAP4 MAPK1 MAPK3 MAPK6 MAPKAPK5 MAPRE1 MAT2A MAT2B MAVS MBOAT7 MCAM MCCC1 MCCC2 MCM2 MCM3 MCM4 MCM5 MCM6 MCM7 MDH1 MDH2 MGST1 MICAL2 MIF MKLN1 MLEC MMP14 MMS19 MOB2 MOGS MON2 MPDU1 MSH2 MSH6 MSN MSRA MT-CO2 MTCH2 MTDH MTHFD1 MTHFD1L MTHFD2 MVP MYDGF MYG1 MYH9 MYL12A MYL6 MYLK MYO18A MYO1B MYO1C MYO1E MYO9B MYOF NAA15 NAA50 NACA NAGK NAMPT NAP1L1 NAP1L4 NAPA NARS1 NASP NCAPD2 NCAPG NCEH1 NCKAP1 NCLN NCOA7 NDFIP1 NDRG1 NDRG3 NDUFS2 NDUFS3 NEK9 NELFB NFKB1 NFKB2 NFS1 NHERF1 NIBAN1 NIBAN2 NIF3L1 NIT1 NIT2 NME1 NME2 NONO NOTCH2 NPC1 NPEPPS NPLOC4 NPM1 NPTN NQO1 NRBP1 NRDC NSDHL NSF NSFL1C NSUN2 NT5C2 NT5DC2 NT5E NUCLEOLIN NUDC NUDCD1 NUDT21 NUDT5 NUP205 NUP93 OAT OGDH OGT OLA1 OPA1 OPTN ORMDL1 OS9 OSBP OSBPL11 OSBPL9 OTUB1 OTUD4 OXCT1 OXR1 OXSR1 P3H1 P3H4 P4HA1 P4HA2 P4HB PA2G4 PAAF1 PABPC1 PABPC4 PAFAH1B1 PAFAH1B2 PAFAH1B3 PAICS PAIP1 PAK2 PALM2AKAP2 PANK4 PARK7 PBXIP1 PC PCBP1 PCBP2 PCCA PCCB PCMT1 PCNA PCYOX1 PCYT1A PDCD6 PDCD6IP PDCL3 PDGFRB PDHA1 PDHB PDIA3 PDIA4 PDIA5 PDIA6 PDLIM1 PDLIM5 PDXK PEBP1 PEPD PEX14 PFAS PFDN2 PFKFB2 PFKFB3 PFKL PFKM PFKP PFN1 PGAM1 PGAM5 PGD PGK1 PGLS PGM1 PGRMC2 PHB1 PHB2 PHGDH PI4KA PICALM PIGK PIGS PIGT PIK3C3 PIK3R4 PITPNB PITRM1 PKM PLAA PLCG1 PLD3 PLIN3 PLOD1 PLOD2 PLOD3 PLP2 PLS3 PLXNA1 PMPCB PNP PNPLA6 PNPO POFUT1 POGLUT3 POLDIP2 POLR2B POR POTEE POU2F2 PPA1 PPA2 PPAT PPFIA1 PPFIBP1 PPIA PPIB PPM1A PPM1B PPP1CA PPP1CB PPP1R12A PPP1R21 PPP1R7 PPP2CA PPP2R1A PPP2R2A PPP2R3A PPP4C PPP4R1 PPP4R3A PPP6C PPP6R1 PPP6R3 PRDX1 PRDX2 PRDX3 PRDX4 PRDX5 PRDX6 PREB PRKACA PRKAG1 PRKAR1A PRKAR2A PRKCSH PRKDC PRMT1 PRMT5 PROCR PRPF19 PRPF31 PRPF8 PRPS1 PRPS2 PRPSAP1 PRPSAP2 PRRC1 PRUNE2 PSAT1 PSD3 PSMA1 PSMA2 PSMA3 PSMA4 PSMA5 PSMA6 PSMA7 PSMB1 PSMB10 PSMB2 PSMB3 PSMB4 PSMB5 PSMB6 PSMB7 PSMB8 PSMB9 PSMC1 PSMC2 PSMC3 PSMC4 PSMC5 PSMC6 PSMD1 PSMD10 PSMD11 PSMD12 PSMD13 PSMD14 PSMD2 PSMD3 PSMD4 PSMD5 PSMD6 PSMD7 PSMD8 PSMD9 PSME1 PSME2 PSME3 PSME4 PSMG1 PTBP1 PTDSS1 PTGES3 PTPA PTPN1 PTPN11 PTPN23 PUF60 PXN PYCR1 PYCR2 PYCR3 PYGB QDPR QPCTL RAB10 RAB11B RAB11FIP5 RAB14 RAB18 RAB1A RAB1B RAB27B RAB2A RAB31 RAB32 RAB34 RAB35 RAB3B RAB3GAP1 RAB3GAP2 RAB5A RAB5C RAB6A RAB7A RAB8A RABEP1 RABEP2 RABGAP1 RABGAP1L RAC1 RAC2 RACK1 RAD23B RAF1 RAI14 RALA RAN RANBP10 RANBP9 RANGAP1 RAP1B RAP1GDS1 RAPH1 RARS1 RB1CC1 RBBP4 RBM10 RCN1 RDH11 RELA RELCH RER1 RETSAT RFC4 RFC5 RHOC RHOG RIC8A RIN1 RNH1 ROCK1 ROCK2 ROGDI RPA1 RPL10 RPL10A RPL11 RPL12 RPL13 RPL13A RPL14 RPL15 RPL17 RPL18 RPL18A RPL19 RPL21 RPL22 RPL22L1 RPL23 RPL23A RPL24 RPL27 RPL27A RPL28 RPL3 RPL30 RPL31 RPL34 RPL35 RPL36 RPL4 RPL5 RPL6 RPL7 RPL7A RPL8 RPLP0 RPN1 RPN2 RPP30 RPS10 RPS11 RPS12 RPS13 RPS14 RPS16 RPS17 RPS18 RPS19 RPS2 RPS20 RPS23 RPS24 RPS25 RPS26 RPS3 RPS3A RPS4X RPS5 RPS6 RPS6KA3 RPS7 RPS8 RPS9 RPSA RRAS RRBP1 RRM1 RSU1 RTCA RTCB RTN1 RTN3 RTN4 RUFY1 RUVBL1 RUVBL2 S100A11 S100A8 SACM1L SAR1A SARM1 SARS2 SART3 SBDS SCAMP2 SCAMP3 SCARB2 SCCPDH SCD SCFD1 SCYL1 SDCBP SDHA SDSL SEC13 SEC22B SEC23A SEC23B SEC23IP SEC24B SEC24C SEC24D SEC31A SEC61A1 SEC61B SEC62 SEL1L SEPTIN10 SEPTIN11 SEPTIN7 SEPTIN8 SEPTIN9 SERBP1 SERPINB1 SERPINB6 SERPINB8 SERPINE1 SERPINH1 SET SF3B3 SFPQ SFXN3 SH3GLB2 SH3KBP1 SHKBP1 SHMT2 SIGMAR1 SKA1 SLAIN2 SLC12A4 SLC16A3 SLC1A5 SLC20A1 SLC25A1 SLC25A10 SLC25A11 SLC25A12 SLC25A13 SLC25A22 SLC25A3 SLC25A5 SLC25A6 SLC30A7 SLC35B2 SLC35E1 SLC39A14 SLC3A2 SLC4A7 SLC5A3 SLC67A1 SLFN5 SLIRP SLK SMAD2 SMC1A SMC2 SMC4 SNAP29 SND1 SNRNP200 SNRPB SNRPD1 SNRPD2 SNRPD3 SNTB2 SNX1 SNX2 SNX3 SNX5 SNX6 SOD1 SOD2 SORD SPAG9 SPIN1 SPIN2B SPINDOC SPR SPTAN1 SPTBN1 SPTLC1 SQOR SQSTM1 SRCAP SRI SRM SRP14 SRP19 SRP54 SRP68 SRP72 SRPRA SRPRB SRSF2 SSB SSBP1 SSR1 SSR4 ST13 STAM STAT3 STEAP3 STIM1 STIP1 STK38 STK38L STMN1 STOM STOML2 STRAP STT3A STT3B STX4 STX7 STXBP3 SUCLG1 SUCLG2 SUGT1 SUPT16H SUPT5H SURF4 SVIL SYNCRIP SYNRG TAB1 TAB2 TAB3 TACC3 TAF4 TAGLN2 TALDO1 TAP1 TARS1 TBC1D4 TBCA TBCB TBCD TBK1 TCAF1 TCP1 TECR TELO2 TFG TFRC TGM2 TGOLN2 TIMM29 TIMM44 TIMM50 TIMP1 TJP1 TKT TLDC2 TLN1 TM9SF2 TM9SF4 TMCO1 TMED10 TMED7 TMED9 TMEM109 TMEM165 TMEM245 TMEM33 TMEM43 TMOD3 TMX1 TMX2 TMX3 TNC TNFAIP2 TNPO1 TNPO3 TOMM34 TOMM70 TPD52L2 TPI1 TPM4 TPP1 TPP2 TPT1 TRAF1 TRAF2 TRAM1 TRAP1 TRAPPC11 TRAPPC12 TRAPPC3 TRIM16 TRIM21 TRIM28 TRIM32 TRIO TRIP13 TRIP6 TSG101 TSLIG3A TSN TTC7B TTN TUBA1C TUBA4A TUBB TUBB2B TUBB3 TUBB4B TUBB6 TUBB8 TUFM TWF1 TWF2 TXLNA TXN TXNDC5 TXNDC9 TXNL1 TXNRD1 TYMS UAP1 UBA1 UBA2 UBA6 UBA7 UBAP2L UBB UBE2L3 UBE2M UBE2N UBE2O UBE3C UCHL1 UCHL3 UFD1 UFL1 UGDH UGGT1 UGP2 UMPS UNC45A UPF1 UQCRC1 UQCRC2 URGCP USO1 USP14 USP15 USP24 USP5 USP7 USP9X UTRN VAPA VAPB VARS1 VASP VAT1 VAT1L VCL VCP VDAC1 VDAC2 VIM VPS11 VPS13A VPS13C VPS16 VPS18 VPS26A VPS26C VPS29 VPS33A VPS35 VPS35L VPS41 VPS4A VPS50 VPS51 VPS52 VPS53 VWA8 WARS1 WASF2 WASHC2C WASHC4 WASHC5 WDFY1 WDR1 WDR11 WDR17 WDR26 WDR45 WDR7 WDR77 WLS XIAP XPNPEP1 XPO1 XPO5 XPO7 XPOT XRCC5 XRCC6 YARS1 YBX1 YBX3 YKT6 YWHAB YWHAE YWHAG YWHAH YWHAQ YWHAZ ZMPSTE24 ZRANB2 ZW10 ZYX
Column: mmc2.xlsx-Analysis-Gene_name

Paper: PMC13543948
